Gene lists read by software from the paper's tables and supplementary files (Rummagene). Names were converted to human gene symbols, whatever the organism studied; row order is not kept.

Genes (19): ABCG1 ASNS BMP2 CP CXCL8 EDN2 EGR1 GDF15 IGFBP3 INHBE LCN2 LXN NNMT PCK2 SLC16A6 STEAP4 TCIM TMT1A TRIM31
Column: 12920_2019_Article_507.nxml--Gene_Symbol
Caption: shown that a total of 373 DEGs were identified in radioresistant NPC cells, including 29**1**  Differential mRNA expression profile of radioresistant nasopharyngeal carcinoma CNE2R versus CNE-2 cells (The Table 1 show the top 20 differential expression genes)LXNIGFBP3ABCG1CPTRIM31NNMTGDF15INHBEEGR1IL8METTL7ALOC387763LCN2EDN2BMP2C8orf4ASNSSLC16A6PCK2STEAP4

Paper: PMC6537399
